Paper: PMC9427821
Gene lists read by software from the paper's tables and supplementary files (Rummagene). Names were converted to human gene symbols, whatever the organism studied; row order is not kept.

Column: main.nxml--Family
Caption: HBV sequences isolated from them were used to evaluate the occurrence of intrafamilial transmission. **Table 1**  Patients grouped with family members and HBV genotypes and subgenotypesF1F2F3F4F5F6F7F8
Genes (6): ATP5PF F2 F3 F5 F7 F8
